Paper: PMC5775203
Source: Rummagene, which extracts columns of genes from supplementary tables. Genes are given as human symbols even where the study used another organism, and not in the table's order.

Column: 41598_2018_Article_19536.nxml--Symbol
Caption: expression of the main genes involved in the most common signaling pathways of cell death**1**  Transcriptional modulation of a subset of genes involved in human death cell signalling pathways in 4-HBA treated A549 cells. Gene transcription is considered unaffected by compound treatment if fold regulation is in the range ± 2.0PYCARDBMFCASP1IL1BIL18DEFB1PIK3C3XIAPCD40LGESR1FASLGFOXI1HTTIFNGIGF1INSIRGMJPH3KCNIP1MAGOR10J3RAB25S100A7ASYCP2TNFRSF11BABL1AKT1APAF1APPATG12ATG16L1ATG3ATG5ATG7BAXBCL2BCL2A1BCL2L1BCL2L11BECN1BIRC2BIRC3C1orf159CASP2CASP3CASP6CASP7CASP9CFLARCOMMD4CTSBCTSSCYLDDENND4ADFFADPYSL4EIF5BFASGAAGADD45AGALNT5GRB2HSPBAP1IGF1RMAP1LC3AMAPK8MCL1NFKB1NOL3PARP1PARP2PVRRPS6KB1SNCASPATA2SQSTM1TMEM57TNFTNFRSF10ATNFRSF1ATP53TRAF2TXNL4BULK1
Genes (83): ABL1 AKT1 APAF1 APP ATG12 ATG16L1 ATG3 ATG5 ATG7 BAX BCL2 BCL2A1 BCL2L1 BCL2L11 BECN1 BIRC2 BIRC3 BMF C1orf159 CASP1 CASP2 CASP3 CASP6 CASP7 CASP9 CD40LG CFLAR COMMD4 CTSB CTSS CYLD DEFB1 DENND4A DFFA DPYSL4 EIF5B ESR1 FAS FASLG FOXI1 GAA GADD45A GALNT5 GRB2 HSPBAP1 HTT IFNG IGF1 IGF1R IL18 IL1B INS IRGM JPH3 KCNIP1 MACO1 MAG MAP1LC3A MAPK8 MCL1 NFKB1 NOL3 PARP1 PARP2 PIK3C3 PVR PYCARD RAB25 RPS6KB1 S100A7A SNCA SPATA2 SQSTM1 SYCP2 TNF TNFRSF10A TNFRSF11B TNFRSF1A TP53 TRAF2 TXNL4B ULK1 XIAP
